Paper: PMC12856491
Gene lists read by software from the paper's tables and supplementary files (Rummagene). Names were converted to human gene symbols, whatever the organism studied; row order is not kept.

Column: fpsyt-16-1721056.nxml-Table_2-Antibody
Genes (5): GAD1, DPP6, LGI1, AQP4, CNTNAP2
